Paper: PMC8265165
Source: Rummagene, which extracts columns of genes from supplementary tables. Genes are given as human symbols even where the study used another organism, and not in the table's order.

Column: CTM2-11-e490.nxml--Unnamed_2
Caption: In the proposed study, **1**  The clinical characteristics of patients and embryos transferred in this studyGenePAHUSH2ATYRSLC26A4GJB2SLC25A13DOK7G6PDCAPN3
Genes (9): CAPN3 DOK7 G6PD GJB2 PAH SLC25A13 SLC26A4 TYR USH2A
